Paper: PMC2830892
Gene lists read by software from the paper's tables and supplementary files (Rummagene). Names were converted to human gene symbols, whatever the organism studied; row order is not kept.

Column: v1.xml-Table_1-Gene
Genes (9): ABCB1 CYP2C19 CYP2C9 CYP3A5 DPYD NAT2 TPMT UGT1A1 VKORC1
